Paper: PMC2879972
Source: Rummagene, which extracts columns of genes from supplementary tables. Genes are given as human symbols even where the study used another organism, and not in the table's order.

Column: v1.xml-Table_1-MUCs
Genes (9): MUC17 MUC20 MUC1 MUC13 MUC4 MUC15 MUC12 MUC21 MUC16
